Source: Rummagene, which extracts columns of genes from supplementary tables. Genes are given as human symbols even where the study used another organism, and not in the table's order.

Genes (131): PPARG, TGFB1, TCF4, CSTF2T, LIN28B, POU5F1, NFE2L2, FUS, MYOD1, U2AF2, HNRNPU, PTEN, DGCR8, SUZ12, SEC61A1, EP300, CDKN1C, SMAD4, MTOR, CDKN2A, TP63, CHD8, SMAD2, IGF1R, ATG7, PPP1CC, EZH2, UBTF, VIM, RRAGD, SPIB, CRKL, HIF1A, FOXF1, YBX1, PTBP1, BRD4, E2F4, FOXA2, VEGFA, CEBPA, CDKN1A, GATA6, FMR1, CDX2, QRFPR, MMP2, HNRNPM, MYC, SRSF1, TAL1, RBFOX2, PAQR5, GATA1, TARDBP, IGF2BP2, BCL6, STAT3, ERCC6, STAG1, OTX2, TEAD4, IRF4, NKX2-1, ESR1, SP1, NTRK3, ADAR, RELA, IGF2BP1, CREBBP, CEBPB, REST, QKI, SOX2, POLR2A, EWSR1, E2F1, ANGPTL4, PKM, HNRNPC, CDKN2B, PGR, TIMP3, FOXM1, RBM47, ELAVL1, GABPA, HSF1, BTG2, KLF5, NANOG, NR3C1, AR, SMARCA4, FOXA1, VDR, CTCF, UPF1, TESC, MOV10, ZNF12, CDK6, SPI1, BDNF, TCF7L2, KDM1A, KLF4, DKC1, TBC1D13, ANXA2, EGFR, CD81, YY1AP1, KDM5B, RUNX1, TP53, EOMES, ERG, HNRNPL, IGF2BP3, RAD21, HNF4A, CSTF2, SMAD3, SNAI2, HNRNPA1, TAF15, GATA4, PHF8, TIA1
Column: mmc5.xlsx-lncRNAs-Interactor2

Genes (43): HNF4A, TEAD4, DGCR8, SPI1, ERG, SMAD4, EOMES, CDX2, POU5F1, ESR1, TP63, GATA6, KLF4, MYC, NKX2-1, HSF1, SOX2, E2F4, GATA4, NANOG, TAL1, CEBPB, AR, REST, FOXA1, RUNX1, HNRNPA1, NR3C1, CTCF, BCL6, TP53, GATA1, TCF7L2, PGR, VDR, KLF5, TCF4, KDM5B, SP1, STAT3, SMAD3, RELA, FOXA2
Column: mmc5.xlsx-MiscellaneousRNAs-Interactor2

Genes (13): FOXA1, TP63, MYC, SOX2, CTCF, HNF4A, ESR1, NANOG, POU5F1, TAL1, GATA1, AR, GATA6
Column: mmc5.xlsx-PolymorphicPseudogenes-Interactor2

Genes (61): MYOD1, TAL1, SMAD4, FOXA1, SMARCA4, TCF4, EOMES, RUNX1, NR3C1, STAT3, RELA, TP53, GATA6, SMAD2, HIF1A, AR, SP1, FOXA2, EP300, TP63, VDR, SPIB, POLR2A, REST, KLF5, CDX2, PHF8, HSF1, CEBPB, PPARG, DDX54, NKX2-1, SRSF3, TEAD4, POU5F1, BCL6, CREBBP, NANOG, PGR, SMAD3, GATA4, ESR1, SOX2, GATA1, ERG, SRSF1, MYC, CTCF, ARL17A, IRF4, E2F4, SLC15A2, KLF4, HNF4A, RBM47, CEBPA, SPI1, GABPA, EZH2, TCF7L2, KDM5B
Column: mmc5.xlsx-ProcessedPseudogenes-Interactor2

Genes (37): BCL6, GATA6, CEBPB, TP63, HSF1, FOXA1, CTCF, TCF4, GATA4, MYOD1, RUNX1, MYC, CDX2, LIN28A, GABPA, SOX2, TAL1, ESR1, EWSR1, RELA, NKX2-1, TP53, SP1, POU5F1, NANOG, AR, HNF4A, NR3C1, STAT3, ERG, HNRNPA1, KLF4, KDM5B, VDR, SPI1, GATA1, KLF5
Column: mmc5.xlsx-snoRNAs-Interactor2

Genes (34): CEBPB, FOXA1, TEAD4, REST, GATA6, NANOG, NKX2-1, ESR1, MYOD1, KDM5B, SPI1, POU5F1, KLF4, NR3C1, STAT3, TP63, TAL1, RELA, BCL6, GATA4, RUNX1, HNF4A, SMAD3, ELAVL1, CDX2, TP53, GATA1, PGR, MYC, KLF5, ERG, CTCF, SOX2, AR
Column: mmc5.xlsx-TranscrProcesPseudogenes-Interactor2

Genes (39): RUNX1, SOX2, CTCF, SPI1, TP63, NR3C1, NANOG, VDR, KDM5B, HNF4A, ERG, SP1, GATA4, PGR, MYC, POLR2A, FOXA2, FOXA1, SPIB, TP53, AR, GATA1, ESR1, STAT3, PPARG, KLF5, CDX2, TAL1, E2F4, KLF4, POU5F1, RELA, BCL6, GABPA, CEBPA, NKX2-1, CEBPB, GATA6, STAG1
Column: mmc5.xlsx-TranscrUnitPseudogenes-Interactor2

Genes (44): NR3C1, NKX2-1, POLR2A, SP1, OBI1, TP53, NBPF8, HNF4A, SMAD4, KDM5B, TAL1, FOXA1, CEBPB, BCL6, RELA, E2F4, FUS, GATA4, TCF4, AR, FOXA2, NANOG, SMAD2, POU5F1, CDX2, CEBPA, TP63, ERG, HSF1, GABPA, SOX2, KLF4, CHD8, GATA1, SPI1, MYC, STAT3, KLF5, REST, PHF8, ELAVL1, GATA6, CTCF, ESR1
Column: mmc5.xlsx-TranscrUnprocPseudogenes-Interactor2

Genes (15): SPI1, SOX2, FOXA1, KLF4, GATA6, POU5F1, NR3C1, HNF4A, AR, HSF1, TP53, ESR1, TP63, GATA1, TAL1
Column: mmc5.xlsx-UnitaryPseudogenes-Interactor2

Genes (7): SLIT2, EPHB1, ROR2, DAAM1, FZD10, CHD7, RBPJ
Column: mmc7.docx-0-Gene_1; mmc7.docx-0-Gene_2

Genes (19): PECAM1, QKI, YBX1, DES, TBX18, SNAI1, SALL4, CERS2, FOXM1, RBFOX2, EOMES, ERG, ELAVL1, GAPVD1, NRP1, TAL1, EZH2, MYH11, CDH5
Column: mmc7.docx-1-Gene

Paper: PMC11336478
